Paper: PMC4945039
Source: Rummagene, which extracts columns of genes from supplementary tables. Genes are given as human symbols even where the study used another organism, and not in the table's order.

Column: pone.0157344.s003.xls-Sheet1-Gene
Caption: high resolution melting, Ilumina GoldenGate multiplex assays, restriction length fragments polymorphism and DNA sequencing (**S1 Table**)  Data from the case-control articles included in the meta-analysis.(XLS)  Click here for additional data file
Genes (90): AKNA BHMT BRIP1 C1RL CAT CCND1 CCR2 CD226 CD28 CD83 CDH1 CHI3L1 CLPTM1L CSF2 CSF2RB CTLA4 CXCL12 CYBA CYP1A1 CYP1B1 EGF ERCC1 EXO1 FANCA FANCC FANCL ICOS IFNG IL10 IL10RA IL10RB IL12A IL12B IL12RB1 IL12RB2 IL13 IL13RA1 IL13RA2 IL17A IL3 IL4 IL40 IL4R IL6 ITPKC KLRK1 KMT5A LAMB3 MAP2K4 MBD4 MIF MMP2 MTHFD1 MTHFR MTR MTRR PARP1 PDCD1 PDCD6 PIWIL1 PRDX3 PTGS2 RAN RB1 RPS19 SPIRE2 SPP1 STAT3 STAT5B TCEAL1 TELO2 TERT TGFB1 TLR3 TLR4 TLR9 TMC6 TMC8 TNF TNFAIP8 TNRC6C TXNDC5 TYMS VEGFA VRK2 XPC XRCC1 XRCC2 XRCC3 ZNF276

Column: pone.0157344.s004.xlsx-Sheet1-Gene
Caption: report genotypic frequencies or had a sample size of less than 100 CC cases (**S2 Table**)  Data from the articles excluded in the meta-analysis.(XLSX)  Click here for additional data file
Genes (6): AKNA GSTP1 KLF6 MMP14 MTHFR VEGFA

Column: pone.0157344.s004.xlsx-Sheet2-Gene
Caption: report genotypic frequencies or had a sample size of less than 100 CC cases (**S2 Table**)  Data from the articles excluded in the meta-analysis.(XLSX)  Click here for additional data file
Genes (7): AKNA GSTP1 KLF6 MMP14 MTHFR PTEN VEGFA

Column: pone.0157344.s005.xlsx-Sheet1-Gene
Caption: studies. The p53 rs1042522 polymorphism was the most reported with seven studies in total (**S3 Table**)  Median and interquartile range of the number of reports per SNP reviewed.(XLSX)  Click here for additional data file
Genes (118): AKNA APEX1 AZI2 BHMT BRIP1 C1RL CAT CCND1 CCR2 CD226 CD28 CD83 CDH1 CHI3L1 CLPTM1L CSF2 CSF2RB CTLA4 CXCL12 CYBA CYP1A1 CYP1B1 EGF ERCC1 EXO1 FANCA FANCC FANCL ICOS IFNG IKBKE IL10 IL10RA IL10RB IL12A IL12B IL12RB1 IL12RB2 IL13 IL13RA1 IL13RA2 IL17A IL18 IL3 IL4 IL40 IL4R IL6 IRAK4 IRF3 ITPKC KLRK1 KMT5A LAMB3 LIG4 MAP2K4 MAP3K1 MAP3K7 MAVS MBD4 MIF MMP2 MMP7 MPO MTHFD1 MTHFR MTR MTRR NFKB1 NFKB2 PARP1 PDCD1 PDCD6 PIWIL1 PRDX3 PTGS2 RAN RB1 RELA RELB RPS19 SPIRE2 SPP1 STAT3 STAT5B TANK TBK1 TCEAL1 TELO2 TERT TGFB1 TICAM1 TICAM2 TIRAP TLR3 TLR4 TLR7 TLR9 TMC6 TMC8 TNF TNFAIP8 TNFRSF1A TNFRSF1B TNRC6C TOLLIP TRAF3 TRAF6 TXNDC5 TYMS VEGFA VRK2 XPC XRCC1 XRCC2 XRCC3 ZBP1 ZNF276
